Gene lists read by software from the paper's tables and supplementary files (Rummagene). Names were converted to human gene symbols, whatever the organism studied; row order is not kept.

Genes (12): ABCA4, ABCA1, ABCA9, ABCA3, ABCA7, ABCA2, ABCA12, ABCA13, ABCA5, ABCA8, ABCA6, ABCA10
Column: ijms-24-01344.nxml--Transporter
Caption: as described earlier and activate pathways that favour tumour progression and resistance (Figure 2). **Table 1**  Human ABC superfamily A transporter, their cellular localization, lipophilic substrate and possible role in colorectal cancer. (*) uniport database/www.uniprot.org, accessed on 11 December 2022 [33]; (**) https://doi.org/10.1016/j.bbamem.2016.09.023, accessed on 11 December 2022 [34]ABCA1ABCA2ABCA3ABCA4ABCA5ABCA6ABCA7ABCA8ABCA9ABCA10ABCA12ABCA13

Paper: PMC9860967
